Paper: PMC4022210
Source: Rummagene, which extracts columns of genes from supplementary tables. Genes are given as human symbols even where the study used another organism, and not in the table's order.

Column: 1750-1326-9-15-S2.pdf-0-Antibody
Caption: to immuno-stain for other enriched snRNPs but were never confident the antibodies (Additional file **2**)  Additional file 2: Table S2Antibodies that did not function well in immunohistochemistry or protein blotting to demonstrate snRNP aggregates or specific protein enrichment  Click here for file
Genes (5): DDX46, SNRPA, SNRPB, SNRPC, SNRPD1
